Gene lists read by software from the paper's tables and supplementary files (Rummagene). Names were converted to human gene symbols, whatever the organism studied; row order is not kept.

Genes (12): AGT, ATM, FLVCR2, GAA, GCA, GCG, GLS, ITGA2B, PCYT1A, QPCT, SFXN1, UGT8
Column: 41541_2024_899_MOESM2_ESM.xlsx-Metavac_P10-Unnamed_6

Paper: PMC11187144
